Source: Rummagene, which extracts columns of genes from supplementary tables. Genes are given as human symbols even where the study used another organism, and not in the table's order.

Genes (1235): ZNF117, GARIN2, EN1, NUP210L, NIBAN3, FOSB, AURKA, FSTL1, TSC22D3, KCNN2, PAMR1, DMRT1, LRFN4, PABPC1, DUSP23, FBXO43, MTNR1B, SLC12A5, GNG11, TGFBR2, LAIR2, INKA2, NUP155, HOXC13, CKS1B, DACH1, ZNF521, DUS1L, FAM111B, ACP6, C12orf75, MCM4, CALHM3, GBX2, TICRR, DLX4, GPR15, STIL, TEDC2, TOP6BL, C1QL4, SASS6, FEN1, TPM2, ABCB5, TMSB15A, TTYH3, DCSTAMP, CD1E, LIN28A, CAVIN2, HASPIN, SLAMF9, DNAJB13, KCP, HILPDA, CYP27A1, CNR2, LDB3, TIPARP, LRIG1, ATP8B4, DLGAP5, PARVA, NCAPG2, CENPW, ATP6V1B1, KIF18B, FLAD1, CD40LG, ZNF600, CD1C, FAM171A2, MYC, FBXL6, PIGU, PLK1, ENPP3, BIRC5, LRRC45, SOX5, RNFT2, CCT2, MMP9, PPARGC1A, RGS1, MMP16, FGL2, E2F1, CST1, PGF, CDCA4, OTUD7A, EFNA1, ITGB4, RFC5, CNTN3, KIF26B, SKA1, FSCN1, MYO10, MFAP4, ALDH1B1, EPHX4, ULBP2, PRR7, IQGAP3, TRPM2, MIEN1, DNMT1, AKT3, ZGRF1, FCN1, TSPAN7, RNASE3, CASP5, TONSL, MANEAL, TPSAB1, ERBB3, PPM1L, ADCYAP1, SYT15, CALR, CDT1, KLRB1, RTKN2, RMI2, TCF19, HMGB3, ADAM8, CENPH, GALNT16, BCL2L12, DLX6, KDM6B, CTTNBP2, CPT1B, AOX1, RECQL4, DISP3, HCAR1, CENPE, BLM, GPR19, KCNIP1, ZEB1, SARS2, ITGA9, MKI67, STRA6, ERBB2, FOXI2, HELLS, ZNF92, TAS2R38, KBTBD12, GZMM, GPRIN1, CDC20, ATP6V0D2, PDF, GRB10, LCTL, FOXH1, CBX2, TMEM132A, ECE2, TAFA3, SLAMF8, RHPN1, IGFBP5, RUMY2, CYP1B1, DLC1, CPXM2, DCST1, LIME1, PRKAG2, FSD1, ZNF432, NR4A3, CDCA2, PCGF2, RAB42, CKAP2, DRICH1, CREB5, IGF1, CDC20B, AARD, SOX7, CMA1, PECAM1, EBF1, ASPSCR1, KIFC1, CDC6, MITF, RXRG, ME1, TUBB8, AXL, PJA2, DIRAS1, GPC2, KIF23, OAS2, TYMP, PDE2A, CENPN, RUNX2, PPP1R16A, TEX19, PRIM1, SEMA3A, GINS2, TIGD3, SIX1, NFATC4, FOXE3, SLC22A15, CXCR2, HSF2BP, KNL1, GREM2, UBE2T, FYN, PACSIN1, FOXD4, RHBDD3, SOX9, HAVCR1, CAMK2N2, MSH5, TOPBP1, ACACB, ABHD3, APOD, CTSV, FERMT1, MEF2C, OLFML3, SRRM3, LKAAEAR1, DGLUCY, PBXIP1, APOBEC3A, SLC45A3, OR2B6, PSMG3, PLXNA1, SMYD2, VGLL1, SELE, MAGEC2, FGF7, PARPBP, RBBP8NL, CDKN3, MEIOC, NBPF6, HENMT1, LRRC26, ALOXE3, CCNF, GOLGA8B, TRPS1, ARID3A, RAD54L, SRCIN1, GJB7, CKAP2L, DBNDD1, PCSK2, DNA2, SLC12A8, HIC2, ZP3, CDCA8, ANGPTL2, PMEL, NFATC1, DUSP2, TRAF2, DONSON, ENTPD1, ST8SIA1, PIP5KL1, TPX2, MIS18A, FAAP24, STAC, HTR2C, CELF5, C1QTNF12, EN2, CD5, MCM6, SYCE3, FCER2, RCC1, GRAP2, KLF9, RACGAP1, ITM2A, XRCC3, B3GNT4, ASF1B, CSMD2, CIP2A, ZNF707, DCAF4L1, TFRC, LRRTM1, PNKP, FKBP6, IGSF8, ZIC2, GPM6B, CH25H, OSBPL1A, ABCC4, THEM6, BRCA2, RRM2, WDR97, FAM24B, CHEK1, LDB2, FBXO5, LMNB2, ADCY4, AMIGO3, UPK2, MALL, TLL2, CIPC, NPIPB15, CLPSL2, GPR45, CLDN5, PDLIM4, YJEFN3, CCNB1, PDE7B, FASN, OR1J4, CSPG4, CARD9, SPC25, CXCR5, CD34, RADX, TSC22D1, CENPK, LCN12, FGF9, MXD3, HHIP, DDIAS, DPF1, RBP3, TAP1, EBF2, DTYMK, MIF, ISG15, TMEM119, TNFRSF25, GINS1, ADAM33, KPNA2, HMGB2, ETV4, CCDC18, PPP1R16B, LYVE1, ADAT3, ABCB9, FBXL8, MRGBP, PMFBP1, CRYAB, E2F3, CLIC2, MCM8, TYMS, SERPINA1, PILRB, CCN2, GRIN2D, NTN3, C21orf58, CNIH2, GPT2, TRIM24, BST2, RAD51AP1, SLC24A2, TMEM145, SIX4, FBN1, KIFC2, RBMS3, PANX2, CHRNB2, POLQ, VLDLR, BPGM, ANO9, SPDYA, RTBDN, PLAC8L1, DPT, TEK, CIT, ZEB2, ARHGAP11A, CENPL, MRGPRE, CREB3L4, CCDC80, MAOB, STAT5B, CSTL1, CTU1, TUBA3E, LTO1, MAGEA6, PODN, DCN, COA6, C20orf204, POLA2, SMC1B, TERT, LILRB5, C1QTNF6, TTK, RHEBL1, FCGR1A, NEK2, PTGDS, UTS2B, PLCB4, CA9, RASGRP2, ADRB2, SPAG4, PCNA, BBC3, LMNB1, AUNIP, CCL2, HIGD2B, PRR11, GARIN5A, TNFAIP3, KLHL17, MCM3, SLC30A3, CDH19, LRRC4, STMN1, NCALD, IRF9, LCT, TPM1, ACAN, CENPI, HMMR, OR51E1, CGB5, CSRP1, DLEU7, KHDC4, TLR2, COL6A2, HESX1, GPR26, CHAD, XRCC2, APOC1, AP1S1, OAS1, SLC18A2, EPYC, CD69, CYP27B1, IGFBP3, SYCP2, THSD7B, HES6, PLEKHH2, CEP152, CBX6, ADAMTSL1, RHOB, MYRIP, COL4A4, KIF15, SIK1, PCDH18, ADARB1, PNPLA7, PBK, CXCR1, TNFRSF13B, ANKLE1, EPOP, ACTL6A, CDC45, STEAP4, CD93, LGSN, MCM7, POLR2H, E2F5, FBXO41, COL11A2, NUSAP1, C1QTNF3, ODC1, IL1RAPL1, SPDYC, PRC1, EGR3, PPP1R35, FADS1, ASPM, SMC4, AHNAK, PRSS23, TPST1, CXCL12, C5orf34, NUP107, TK1, ITIH6, BRME1, CRISPLD2, PAQR4, CDIP1, PDE1C, BCL2, RIBC2, NUP85, SAPCD2, DSN1, TFF2, PPM1N, PYCR3, E2F7, KIF18A, LPAR1, POLD1, SHCBP1, DNASE2B, BLOC1S3, AFF3, RELL2, FOSL1, CTSG, GFUS, TINAGL1, PAFAH1B3, CCR6, TDRD5, RSAD2, MMRN1, LIN28B, TLX3, TMEM160, FAM110B, SRL, PCLAF, LRRIQ4, PDXK, IL37, DRC7, CDCA3, CD80, SERPINF1, NPR1, PDIA4, CPA3, ADCY9, DEPDC1B, FXYD6, KCNT2, RGCC, APOLD1, KLF12, TMC6, HUNK, IL16, FCMR, HCN3, FRMD3, PRX, CITED4, VCX, ADCK5, ABCB4, TESMIN, HIC1, ACTA2, CHRNA5, SLC9A5, CALD1, CREM, CYBRD1, LINGO1, CBX8, RNASE2, PRR19, CD200, PRELP, DNAAF3, PROCA1, ANKRD34B, OAS3, ISL2, USP18, KIF4B, BOP1, SPON1, YEATS4, ALKBH6, DNMT3B, MMS22L, LRRN4CL, CSAG3, EMP1, LYG2, TOP2A, LRGUK, KIF14, SEC61G, MSI1, PSMC3IP, C3, TRIM17, CD79B, NHSL2, KIF4A, GPR183, KISS1R, GALR3, CCL14, HGH1, CEP72, METTL27, CDK2, ULBP1, AURKB, BUB1, RASA4, CENPF, ZIC5, FBXO30, MAD2L2, RNF128, LIG1, SLC29A2, NRG2, PIMREG, DCLK2, IRF4, CDK5R1, COL2A1, CAPG, PLEK2, UQCC3, ZNF488, P2RX1, MZT2A, INSYN1, EZH2, HJURP, FAM43A, TRPM6, C1S, MS4A2, DNAH14, XCL1, SGCB, SLC33A2, PODXL2, SLC16A7, PRAC2, GGCT, MAGEA3, DUSP5, C6orf52, CHI3L1, CHTF18, DHRS11, CKS2, ZGLP1, TREM2, MYCN, CCDC34, CDH24, NUP210, MTHFD2, CLPSL1, NPFFR1, XKR4, PLAU, SKA3, MYB, ASB2, FBN2, RBPJL, NUDT8, NCAPG, FZD2, CCNE1, HSD17B3, TACC3, SPACDR, FANCE, TM4SF19, GFRA1, NUDT1, HOXB5, SLC45A2, SPP1, PHLDA1, OTP, FOXM1, TROAP, P2RY14, ASPHD1, CENPM, SHOC1, NDC80, PAQR6, TMEM213, MTCP1, OIP5, CCT5, IGF2BP3, MAD2L1, DDX11, PPP1R14B, GFRA3, HAGHL, SNORC, KLHL4, MASP1, OLR1, SPX, IRF7, STXBP6, GALR1, SH3D19, ZFP69B, HPGDS, CEMIP, CHAF1A, NCR3, SLC2A6, SAC3D1, RCSD1, LILRA4, NRP2, CELSR3, SBK1, CHD5, PPEF1, DDX39A, FANCD2, PAM, FABP6, NT5DC3, KLK2, ECT2, SLC24A3, PCOLCE2, RFC3, NPB, MATN2, SYNE4, APLN, CFAP251, ORC1, TBC1D31, TRAIP, MAGEA11, KIF20A, KIF11, TXNRD1, SCHIP1, RGS20, MND1, MBOAT7, PGGHG, SPDYE6, RNF207, CCNB2, RANBP17, PFKFB4, KANK2, CDKN2A, SAMD10, SGO2, TRIP13, NLGN1, MICB, BUB1B, SOX11, TMEM97, GPR137C, MAST1, PLEKHO2, CLN6, EFNA4, DMBX1, OSBPL10, SBDS, TPSB2, POLE2, SHE, NTMT2, PFDN2, SP6, CDCA7, WDR76, CLSPN, MAPK15, DYNC2I2, RCC2, IL40, MEST, PLA2G4A, UHRF1, CDK1, TMEM255A, NRTN, ABI3BP, PYDC1, PLA2G7, LPAR2, SGO1, PDX1, PCP2, HPDL, CABP7, CD300LB, ANO5, CBX3, PPFIA2, ZNF695, GLDC, LCN10, PDE4B, PYCR1, UBE2S, RAB3C, NCKAP1L, ERCC6L, KIF13A, TUBB3, ACVRL1, NTN1, FCRLB, MDK, TMEFF2, CHRM3, TNFAIP6, MTFR2, TSSK6, SLC26A6, VWF, KCNH2, PDRG1, KCNK9, FANCG, ZNF692, S100B, LRFN5, SAXO5, TLCD1, NEIL3, TAFA2, CUZD1, WDHD1, LHX9, EPHA8, MELTF, IGF2BP1, SLC16A3, ESCO2, EGR2, KCNG1, KIF24, RHBG, SLC11A1, COL14A1, RGL3, COLEC12, NFE2L3, KCNJ15, EXO1, RGS13, PRSS41, FRY, RUMY1, TMEM270, ONECUT2, MYBL2, CCDC134, PTGS1, HCN2, EFEMP1, EPHB2, C1orf159, ZNF468, SVOPL, RAB11FIP4, PDGFRA, ACRV1, ERG, CSF2, HSPB6, MYL9, TIMELESS, CLEC14A, GRB7, SRMS, C1R, IFI6, RDM1, CCL23, KIF2C, C2CD4D, AMH, CLEC9A, RAB3B, TRIM67, CDK5, RAC3, DCST2, CRY2, PLA2G4C, VEPH1, NMB, MYEOV, ATAD5, HDC, PLEKHF1, RETNLB, KREMEN2, LY9, ALPK3, IGFBP6, TSLP, TRIT1, CCNE2, ATAD2, DIAPH3, MCM10, ELANE, HSPG2, PNMA2, IL6ST, SKP2, CCR3, MAPK8IP2, ANKRD55, NANOS3, NUF2, LRP8, ARHGEF15, MARCKSL1, DRAXIN, SVEP1, SULT1C4, CCNA2, BARX1, C3orf18, YIF1B, IFI44, DMRT2, SLC52A2, SIX3, MASTL, TMPRSS3, IL4I1, DBF4, NXPH4, BORA, HES4, CD55, CNGB3, PLK4, MPL, IL34, CCNO, RIPPLY3, ECSCR, SCX, SYNGR3, CDC25A, ADGRL4, AQP9, NAV3, PIERCE1, RAD54B, LYG1, SHOX2, CNN1, UBE2C, TMEM223, CCND2, DYSF, PDCD2L, TMEM8B, DNAH17, DCUN1D5, OPCML, CPEB2, WRAP73, NCAPD2, DSCC1, SLC35D3, STK31, DNASE1L2, GABRA3, SCG5, ZNF681, TAGLN, RANBP1, DLX5, SLFN13, KIF3C, CCDC77, CPE, BRIP1, PCGF1, IBSP, CNGB1, GABRD, SPRY2, SLC17A9, PALLD, ZDHHC23, MTHFD1L, CD302, CDC25B, POC1A, CEP55, LRFN1, CASKIN1, CDC25C, ESM1, SERINC1, S1PR5, PGPEP1L, CHIT1, FANCB, CCDC167, INA, CLDN9, PKMYT1, FBLN1, CDC7, ODAD3, RBM20, ACTL8, OCIAD2, CXCL10, HTR2B, MYCT1, KLF1, FCGR3A, PABPC1L, POU4F1, RAB30, SORBS2, PLP1, KNTC1, CORT, GALNT17, GRID2, NCAPH, SPC24, CLEC10A, DEPDC1, NR2C2AP, CFP, DMRTA2, SELP, HSPB7, ARHGAP8, ZNF135, GNG7, NR4A2, BLK, SUV39H1, GALNT14, RLN2, CD248, FANCI, S1PR1, RHOJ, CHAF1B, BRINP1, ACP5, CAPN12, MEX3A, CABP4, MCM5, TP63, PTGS2, ARID5A, CBLN1, KISS1, AIM2, CENPA, FBLN5, CMTM1, NETO2, DSC1, MROH7, B4GALT3, GUCY2D, HOXB9, MTBP, PI3, ARHGAP10, KLHL21, KCNQ3, CAV1, CSAG1, DDX4, EME1, MYCL, F12, ELN, EMCN, MCM2, GTSE1, GIMAP5, CSAG2, ADGRE2, CCL19, PASK, GGH, CCL21, PVRIG, NT5DC2, PPAT, CDCA5, LIN9, ORC6, ADAMTS20, MELK, PSRC1, NBPF4, ADAM12, RAP1GAP, AMOTL2, SYCE2, HMGA1, DTL, OR1L8, IRAK3, HBEGF, RNASEH2A, ENTPD6, RGS2, RAD9A, P4HB, FLVCR2, FCER1A, CXCL5, LAMP3, FBXW9, RCOR2, STPG3, SMPDL3B, PTGER4, PLXNA3, KNOP1, MOCOS, F8, GINS4, GYPE, PSMD3, GAD1, GOLM1, ARHGEF39, PRDM13, CENPO, CPNE9, PIWIL3, FANCA, GOLGA8A, PLAC9, IFIT3, FAM135B, KBTBD11, PPFIA4, PLAG1, BRCA1, KCNJ3, CLEC5A, RUMY4, THBS1, HLA-G, KLHL35, CEP131, ANO7, PIF1, CXCL11, SOX17, PTGIS, MAGEA10, TNFAIP2, PSAT1, RFC4, TRIM59, TSACC, PSPH, GPR146, TNFSF8, SETD7, ARX, DIPK2B, MFAP5, FIRRM
Column: Table_1.xlsx-S1-Table_S1_Identification_of_differentially_expressed_TME_related_genes
Caption: in normal and tumor samples based on the TCGA-BC cohort. Subsequently, 1239 DE-TMRGs ( **Supplementary Table S1**)  Click here for additional data file

Genes (360): CBARP, DNASE1, MTHFD2, CDK18, ADAM23, TFRC, GPRC5B, ADCY9, LGALS1, PCDHB11, ST3GAL6, TAF4B, CCN4, RNF19A, SAV1, BARX2, HSPB7, OCIAD2, PRR11, EPHB3, FBN1, APLP1, SLC16A8, APOL6, ENGASE, IPCEF1, XXYLT1, BMP6, RDX, PRELP, PPP4R3C, EMP3, ISLR, CDH2, BHLHE41, BPI, IL9R, EFEMP2, COL4A1, PTGIS, FAM110B, SLC39A14, CASQ1, TRIM74, THBS4, FOXD4, HNF1B, SRSF12, LDLRAD3, SERPINF1, TOX4, KRT23, NXPH4, PTPN6, GPRIN1, ADAMTSL1, CRYAB, ASIC1, AGAP6, THBS1, FASN, REXO2, CTU1, ST3GAL5, TMEM132A, SIGLEC15, ZNF469, TP53INP1, PPEF1, COL1A1, NID2, RBP1, MPZL1, RUNX2, NADSYN1, VCAN, EGFR, FN1, ANO9, B4GALNT1, KLRK1, KPNA2, LIME1, ZEB1, GLT8D2, ETV1, UBE2QL1, APP, PSPH, IGF1, CD96, PLEKHG3, RHBG, EBF2, CYP4Z1, CLTC, FXYD6, MDGA2, PCOLCE2, LRP8, PCDHGB1, DRICH1, ZNF222, BSND, PDGFRA, COL5A3, COL3A1, AHNAK, MMP16, CNPY4, G6PD, SIRPG, COL14A1, SLC12A2, HYAL3, SP6, EGR2, OTX2, GPR4, FBN2, SLC24A3, SLC26A8, CALD1, DENND1C, GPR25, TDRD1, MTHFD1L, CDK6, EPHB4, ZNF432, ENPP1, CRISPLD2, ZNF600, LAMC1, LOX, OFD1, USF1, TRPS1, CARD11, WNT5B, CCDC154, CD109, IL1RAPL1, ME1, HSPG2, FADS1, GPC1, CTSV, IPO11, COL8A2, EPN2, APOBEC3G, PSMD2, SPON2, CPT1B, XPOT, MIPEP, SLC45A3, COL5A2, CPE, RAD9A, TECPR2, DSC1, SIGLEC6, HCN2, CXCL12, CRIP2, KCNK5, SEC31B, COL6A3, NEFL, SPON1, CALR, RASA1, NT5DC3, OLFML2B, RBMS3, KCNJ15, KIRREL1, RAC3, INSYN1, PCSK5, CPXM2, SULT1C2, OXCT1, CCDC102B, MFAP5, TNFAIP6, PRRX1, CSPG4, SLC12A8, CHST15, PAQR6, SERPINE2, SPINK1, ANXA5, EME2, RGCC, MEST, ITGA11, CCN2, COL6A1, SPTAN1, LTBP2, F2RL2, PCDH18, LRRC52, COL1A2, HTR2B, DCAF8L2, CLEC2D, EFEMP1, MYC, PRR16, TPM1, COPZ2, SPDYA, HOXB5, GTF2F2, MRC2, ELN, PCSK9, ZNF521, ZNF692, MFAP4, ALOX5, ZBTB32, PPFIBP2, HOMER2, PCDHB8, TNFAIP2, UAP1L1, SRXN1, NAV3, HNMT, TBCD, IGF2BP3, SOSTDC1, FSTL1, SLC7A11, EPDR1, BPIFA2, EIF1, DCN, CSE1L, PCDHB5, EMP1, CCDC146, P4HB, MXRA8, TSPAN7, ANLN, MAGEC3, DGKI, CYP1B1, ALKBH3, XPO6, MYO15B, NFATC1, LRIG1, WDR97, ZNF165, ATP1A1, SLC27A6, LUM, PLIN5, ADAM12, FAP, KLRC1, TREML4, PYCR1, SRCIN1, DCAF4L1, GOLGA8A, IMPDH1, SLC7A6, STXBP6, TPST1, RCN3, PGAM4, VWF, EGFL6, SPSB4, NRP2, SCARF2, APLP2, SYCE2, VIM, CAV1, CGB5, CCDC80, PCP2, PCDHB2, KLHL4, CD248, CCT6A, ADAMTS18, PSMG1, CALHM1, BLNK, PMEPA1, SLC60A2, COL6A2, CEMIP, DNM1, PHLDA1, GFPT2, UCHL1, LAMP2, ANKRD10, CCL17, COLQ, TTC7B, ATP6V0B, ATP5F1A, GBX2, EPHB6, TSLP, ABCB9, SLC7A5, PTPRG, ARHGAP29, LRP1, RPP21, OSBPL10, MAN1B1, PALLD, ITGB7, TIPIN, PEX5L, FAM43A, SCG2, TXNRD1, SGCB, ACTA2, CCL26, CDK10, DUSP2, SKAP1, CMKLR2, CCNA1, PDGFRB, CPA3, CTSE, DUSP14, MFAP3L, LYPD6B, KHDC4, RGS2, BMX, THY1, HSPB6, C6orf15, NKD1, PTCHD4, STC2, POGLUT2, TRIM9, OAS1, GBP2
Column: Table_1.xlsx-S2-Table_S2_Univariable_Cox_regression_analysis_to_identify_the_prognostic_values_of_TME-related_genes
Caption: in normal and tumor samples based on the TCGA-BC cohort. Subsequently, 1239 DE-TMRGs ( **Supplementary Table S1**)  Click here for additional data file

Genes (133): FSTL1, ANO9, MEST, THBS1, PALLD, ZNF692, EGR2, OAS1, CYP1B1, FADS1, RGCC, PCDH18, MTHFD2, MMP16, COL6A2, IGF2BP3, CGB5, STXBP6, CALD1, HCN2, WDR97, KLHL4, TPST1, SP6, NFATC1, KPNA2, MFAP5, ZNF432, ELN, ACTA2, CEMIP, CPA3, CSPG4, PSPH, TNFAIP6, EFEMP1, ABCB9, MTHFD1L, HSPB7, CCDC80, ADAMTSL1, CPE, NT5DC3, FXYD6, DRICH1, SPON1, KHDC4, HSPG2, ZNF600, HOXB5, HSPB6, PRR11, CPT1B, ZEB1, RHBG, SPDYA, ADAM12, CRISPLD2, COL14A1, CPXM2, MFAP4, OCIAD2, SLC45A3, LRP8, IGF1, PCP2, SRCIN1, LRIG1, TNFAIP2, IL1RAPL1, PAQR6, GBX2, PDGFRA, DSC1, EMP1, FAM110B, CAV1, DUSP2, FAM43A, CRYAB, TMEM132A, TSLP, AHNAK, DCAF4L1, CTU1, TFRC, FASN, EBF2, SLC12A8, ZNF521, SYCE2, KCNJ15, TXNRD1, ADCY9, NAV3, HTR2B, PYCR1, MYC, LIME1, PHLDA1, INSYN1, GPRIN1, SGCB, RAD9A, NRP2, DCN, FOXD4, TPM1, CCN2, TSPAN7, OSBPL10, TRPS1, PTGIS, SLC24A3, RBMS3, ME1, PCOLCE2, PPEF1, CTSV, RAC3, CD248, FBN1, CALR, PRELP, FBN2, NXPH4, P4HB, GOLGA8A, RUNX2, CXCL12, SERPINF1, RGS2, VWF
Column: Table_1.xlsx-S3-Table_S3_Summary_of_133_prognostic_DETMGs
Caption: in normal and tumor samples based on the TCGA-BC cohort. Subsequently, 1239 DE-TMRGs ( **Supplementary Table S1**)  Click here for additional data file

Genes (222): GFPT2, BGN, KLF9, OTOF, TAS2R4, GLI4, MMD, MYLK, STMN3, CRYAB, DCN, VIM, FN1, CCDC8, MT2A, FKBP5, PNMA1, THBS1, COL11A1, TNFAIP6, EHD2, BCAT1, OAT, ZNF491, LOX, STOM, OLFML2B, UBE2E2, CCL11, PAPSS2, HS3ST3A1, KRT33A, SLC43A3, ATP8B2, L1CAM, RBP1, CTSK, SRMS, ATP8B1, SFRP2, ACY1, NNMT, COL5A3, GPR68, TUBA1A, TWIST1, SOCS3, SPRR1B, ANXA6, TNC, ACTN1, PTPRR, LRRC15, C3orf62, SRPX, FMOD, ISLR, SULF2, TMC4, FOXQ1, SERPINB3, RRAD, GLT8D2, SPHK1, HTRA1, COL6A2, CLIC4, CAV1, ADAMTS12, DKK3, CTHRC1, IFITM2, NMU, EMP3, GAS1, COMP, MAOA, ALDH1L2, KRT16, ARL4C, CPVL, VCAN, FAP, COL10A1, RCN3, FSTL1, PDGFC, PDGFRB, ZNF549, COL16A1, THBS2, TIMP2, CXCL12, TGFBI, CNN3, STX2, PROS1, SLC39A14, GSN, EMILIN1, POLR3E, ANXA5, DPYSL2, PRR16, MYADM, TGFB3, FPR1, UCHL1, FILIP1L, DES, DSP, CFL2, GZMA, DSC3, PTX3, GGT6, ASPN, SPARC, LUM, TPM1, COL6A1, MRC2, PDLIM3, RHCG, TMPRSS4, TUBB6, ITGA5, PPARG, HAS3, FGFBP1, COL12A1, FN3K, PRRX1, CNTN1, GPC6, GNB4, FABP6, COPZ2, ADAM12, DHRS2, CERK, MT1M, SERINC2, DIO2, DOCK11, CPXM1, COL1A2, KCNH4, PALLD, TPST1, INHBA, MMP11, IGFBP5, MMP2, TCF7L1, UGT1A1, GREM1, SPDYA, SFRP4, COL6A3, SLC2A3, POSTN, HAND2, MT1E, APCDD1L, COL5A2, NRP2, LAMA4, ROR2, SERPINE2, COL5A1, CALD1, MT1G, CES1, CCDC80, FLNC, FBN1, CACNA2D1, DEGS1, GULP1, ACTG2, DSG3, MSRB3, FNDC1, EFEMP1, AEBP1, COL1A1, LGALS1, LRIG1, SLFN11, COL15A1, MMP9, FKBP10, GJB4, SULF1, MFAP5, NID2, HEG1, SERPINB13, F2R, COL3A1, PDLIM7, SGCE, FAM20C, LPIN3, TMEM158, CYBRD1, FLNA, CDH11, ADAMTS2, RGS2, LTBP2, SERPINE1, SPG7, GAS6, TAGLN, ZNF429, AVP, DPYSL3, PI15, ALDH1A1, NUAK1
Column: Table_1.xlsx-S7-Table_S7_Prognostic_analysis_of_224_TME_subtype-associated_genes_with_a_univariate_Cox_regression_model
Caption: in normal and tumor samples based on the TCGA-BC cohort. Subsequently, 1239 DE-TMRGs ( **Supplementary Table S1**)  Click here for additional data file

Genes (9): STMN3, C3orf62, TMPRSS4, SERPINB3, DPYSL2, PTPRR, COMP, GZMA, RHCG
Column: Table_1.xlsx-S8-Table_S8_Drug_Sensitivity_Analysis_of_TME_gene_signature
Caption: in normal and tumor samples based on the TCGA-BC cohort. Subsequently, 1239 DE-TMRGs ( **Supplementary Table S1**)  Click here for additional data file

Paper: PMC10641729
